Paper: PMC10283241
Source: Rummagene, which extracts columns of genes from supplementary tables. Genes are given as human symbols even where the study used another organism, and not in the table's order.

Column: 13059_2023_2983_MOESM2_ESM.xlsx-P20_overlap_cosmic-gene_name
Caption: The tree topology for patient **2**  Additional file 2: Table S6. The complete list of the overlaps of the reconstructed ancestral CNPs with cancer-related genes from COSMIC Cancer Mutation Census and predictive regions for two BE patients
Genes (14): ZNF814, CDKN2A, LRP1B, NFE2L2, EPPK1, PIK3CA, MUC6, EP300, NEFH, SMAD4, SPATA3, MESP2, MUC4, PTCH1

Column: 13059_2023_2983_MOESM2_ESM.xlsx-P51_overlap_cosmic-gene_name
Genes (8): NEFH, NFE2L2, EPPK1, LRP1B, EP300, MUC6, SPATA3, ZNF814
